Source: Rummagene, which extracts columns of genes from supplementary tables. Genes are given as human symbols even where the study used another organism, and not in the table's order.

Genes (20): SEMA3A SEMA3B SEMA3C SEMA3D SEMA3E SEMA3F SEMA3G SEMA4A SEMA4B SEMA4C SEMA4D SEMA4F SEMA4G SEMA5A SEMA5B SEMA6A SEMA6B SEMA6C SEMA6D SEMA7A
Column: Table_1.docx-0-Semaphorins
Caption: V members are found in DNA viruses, including the viral semaphorin A39R (3) ( **Supplementary Table 1**)  Click here for additional data file

Paper: PMC8126651
